Gene lists read by software from the paper's tables and supplementary files (Rummagene). Names were converted to human gene symbols, whatever the organism studied; row order is not kept.

Genes (9): ESRRG, HEMK1, NME4, NOTCH1, PHKA2, PMEPA1, SMAD9, TRERF1, USP12
Column: mmc1.xlsx-Table_S1-Unnamed_1

Paper: PMC12664601
